Paper: PMC3836776 (part 9 of 16)
Source: Rummagene, which extracts columns of genes from supplementary tables. Genes are given as human symbols even where the study used another organism, and not in the table's order.

Column: pone.0079886.s007.xlsx-Upregulated_miRNAs-Unnamed_355
Caption: **Data S7**  List of predicted targets of differentially regulated miRNAs using miRecords and Targetscan software. (XLSX)  Click here for additional data file
Genes (22): ANKRD50, BDNF, CEP164, CLOCK, CLSPN, CREBRF, CTDSPL2, FAM13C, IFITM5, IMPDH1, JPT1, KLRF1, MYBL1, PLEKHA1, PTPN12, RAPGEF4, SLC35F1, SNN, TMEM182, USP32, WDR37, ZC3H3

Column: pone.0079886.s007.xlsx-Upregulated_miRNAs-Unnamed_356
Caption: **Data S7**  List of predicted targets of differentially regulated miRNAs using miRecords and Targetscan software. (XLSX)  Click here for additional data file
Genes (22): ABHD2, AHCTF1, CRYBG3, CSRNP1, CTNNBIP1, CYB5R1, EFNB2, ELF2, FNDC3A, HOXC11, INPP5J, L3MBTL3, NR3C2, PUM2, RTN4, SCN11A, SMOC1, SNX16, THRA, THTPA, TNFRSF19, TRIM3

Column: pone.0079886.s007.xlsx-Upregulated_miRNAs-Unnamed_357
Caption: **Data S7**  List of predicted targets of differentially regulated miRNAs using miRecords and Targetscan software. (XLSX)  Click here for additional data file
Genes (21): ATPAF1, CHIC1, DLGAP2, EGR3, GOSR1, GPATCH8, GRHL2, KDELR1, LAMA3, LHX8, MTMR4, MYRIP, PRDM10, PRIMA1, PTPN3, RAB21, REEP3, SCN11A, SLC9A6, TOX, WDFY3

Column: pone.0079886.s007.xlsx-Upregulated_miRNAs-Unnamed_358
Caption: **Data S7**  List of predicted targets of differentially regulated miRNAs using miRecords and Targetscan software. (XLSX)  Click here for additional data file
Genes (21): AK1, AKAP12, ATP2B2, CELF2, CHD9, CHRNE, DIAPH2, DLX1, FOXK1, KTN1, LRRC55, OCRL, PLA2G15, PNKD, PTPRD, RAB11FIP1, RAB22A, SRCIN1, TANC1, TP53INP1, WAPL

Column: pone.0079886.s007.xlsx-Upregulated_miRNAs-Unnamed_359
Caption: **Data S7**  List of predicted targets of differentially regulated miRNAs using miRecords and Targetscan software. (XLSX)  Click here for additional data file
Genes (20): ARL5A, C2CD2, CADM2, CEP41, CHST7, CNOT12, CYLD, DNAJC18, GRHL2, IQSEC2, LRIG1, MAP2K1, MED12, MITF, MYCL, MYO1F, NOVA1, RAB35, SCN1A, SOCS1

Column: pone.0079886.s007.xlsx-Upregulated_miRNAs-Unnamed_360
Caption: **Data S7**  List of predicted targets of differentially regulated miRNAs using miRecords and Targetscan software. (XLSX)  Click here for additional data file
Genes (18): ACTR2, BLOC1S6, CELSR1, HAS2, MTMR3, NAPEPLD, NIPA1, OSBPL3, OTULIN, PALM2AKAP2, RAB7A, RAP1B, RBBP5, SMOC1, SOCS4, TAB2, TSHZ3, TSPAN9

Column: pone.0079886.s007.xlsx-Upregulated_miRNAs-Unnamed_361
Caption: **Data S7**  List of predicted targets of differentially regulated miRNAs using miRecords and Targetscan software. (XLSX)  Click here for additional data file
Genes (19): CCDC6, CHIC1, CNP, IQSEC2, MAP4K4, NDFIP2, NUP35, OXR1, POGZ, RALA, RAP1A, SCNM1, SETBP1, SIAH1, SLC30A4, ST6GALNAC3, TANC1, TCERG1, TSNAX

Column: pone.0079886.s007.xlsx-Upregulated_miRNAs-Unnamed_362
Caption: **Data S7**  List of predicted targets of differentially regulated miRNAs using miRecords and Targetscan software. (XLSX)  Click here for additional data file
Genes (20): ARHGAP39, B3GNT2, DDX3X, DENND1B, FAM3C, HMGXB4, KIF23, PAG1, PIK3R1, PLXND1, RAB6B, RBM12, SEMA4B, SH3D19, SOX12, SOX13, SPRY4, TRHDE, TTLL5, WAPL

Column: pone.0079886.s007.xlsx-Upregulated_miRNAs-Unnamed_363
Caption: **Data S7**  List of predicted targets of differentially regulated miRNAs using miRecords and Targetscan software. (XLSX)  Click here for additional data file
Genes (22): BCL11B, DYRK1A, ENAH, HMGN2, HPS5, JAK1, NKAIN2, NUFIP2, OCRL, PCGF3, PHF8, RBM25, S1PR1, SDK1, SEC14L1, SLC13A3, SLC25A24, SLC33A1, SP8, TNFAIP8L2-SCNM1, UBE2D1, WDFY3

Column: pone.0079886.s007.xlsx-Upregulated_miRNAs-Unnamed_364
Caption: **Data S7**  List of predicted targets of differentially regulated miRNAs using miRecords and Targetscan software. (XLSX)  Click here for additional data file
Genes (22): ACVR2B, ADAMTS5, BAG5, BRD2, BZW1, C1QL3, ELAVL1, ETNK1, GGA3, GRK6, HOXA11, HPS5, LYPD6, PDGFRA, PPP3CA, PTEN, RBM39, REV3L, SPATA2, TENT4B, UBE2V1, ZC3H3

Column: pone.0079886.s007.xlsx-Upregulated_miRNAs-Unnamed_365
Caption: **Data S7**  List of predicted targets of differentially regulated miRNAs using miRecords and Targetscan software. (XLSX)  Click here for additional data file
Genes (22): AHCTF1, ATRX, BCAP31, CTC1, DGKE, EREG, ETFRF1, IKBKE, INPP5A, LGR4, MTMR12, NCOA3, PDE3B, RFX4, RNH1, SLC13A3, SPRYD4, SPSB1, ULK2, UNC13B, ZBTB41, ZFAND5

Column: pone.0079886.s007.xlsx-Upregulated_miRNAs-Unnamed_366
Caption: **Data S7**  List of predicted targets of differentially regulated miRNAs using miRecords and Targetscan software. (XLSX)  Click here for additional data file
Genes (20): ANKRD9, BAG5, COA4, DDX3X, FLNC, FOXP1, IGF1, JARID2, LPCAT3, MYRIP, PKIA, RNF128, RSBN1, SLC33A1, SMAD5, SRSF2, SSH1, TSHZ2, WDR37, ZBTB5

Column: pone.0079886.s007.xlsx-Upregulated_miRNAs-Unnamed_367
Caption: **Data S7**  List of predicted targets of differentially regulated miRNAs using miRecords and Targetscan software. (XLSX)  Click here for additional data file
Genes (20): CHRNE, DOCK3, FANCI, FRMD6, FRMPD4, GHITM, GRM7, ID4, NR3C2, RNF44, RUFY3, SLC17A7, SORL1, SP3, SPTY2D1, STARD13, TIMM17B, TNPO2, UPF1, ZHX1

Column: pone.0079886.s007.xlsx-Upregulated_miRNAs-Unnamed_368
Caption: **Data S7**  List of predicted targets of differentially regulated miRNAs using miRecords and Targetscan software. (XLSX)  Click here for additional data file
Genes (20): ADAMTS4, ATP2B2, CEP164, CLCN5, CXCL8, ENTPD7, EPHA5, FNDC3A, HIP1R, HNRNPU, ITSN1, MAL2, PBRM1, RSF1, RUFY3, SRPK1, STK40, STYX, TBC1D4, USP31

Column: pone.0079886.s007.xlsx-Upregulated_miRNAs-Unnamed_369
Caption: **Data S7**  List of predicted targets of differentially regulated miRNAs using miRecords and Targetscan software. (XLSX)  Click here for additional data file
Genes (21): AKAP6, CBFB, DMD, DZIP1, HIF1AN, HOXC11, INSR, LDLR, LRRC55, OSR1, PKNOX1, PLPPR4, PMEPA1, RAI14, SALL1, SMAD5, SOCS4, SP8, STX17, TAL1, UTP15

Column: pone.0079886.s007.xlsx-Upregulated_miRNAs-Unnamed_370
Caption: **Data S7**  List of predicted targets of differentially regulated miRNAs using miRecords and Targetscan software. (XLSX)  Click here for additional data file
Genes (19): AFG1L, ARNT2, CEP164, CPEB2, CREB1, EPHA4, ETFRF1, HOXC13, HS6ST2, KDM6A, LCLAT1, NR2C2, PIK3C2A, PLCB1, PTCH1, SATB1, STX3, ZBTB9, ZNF318

Column: pone.0079886.s007.xlsx-Upregulated_miRNAs-Unnamed_371
Caption: **Data S7**  List of predicted targets of differentially regulated miRNAs using miRecords and Targetscan software. (XLSX)  Click here for additional data file
Genes (21): APP, B4GALT2, CABLES1, CLCN5, COL19A1, DLGAP2, EPHA5, FNDC3A, NBL1, NR1H2, PEX5, RUFY3, SCNN1B, SGMS1, SURF4, TTLL4, USP6, UTY, VLDLR, ZFAND5, ZNF697

Column: pone.0079886.s007.xlsx-Upregulated_miRNAs-Unnamed_372
Caption: **Data S7**  List of predicted targets of differentially regulated miRNAs using miRecords and Targetscan software. (XLSX)  Click here for additional data file
Genes (21): ANKRD9, BTBD3, BZW1, CENPP, EGR2, HNRNPUL2, IGSF3, INSR, LRRFIP1, MAPK14, NFIA, NRXN3, PPP1R21, SEMA3A, SGCD, SNX5, SYT11, TBC1D4, USP33, VAV3, WEE1

Column: pone.0079886.s007.xlsx-Upregulated_miRNAs-Unnamed_373
Caption: **Data S7**  List of predicted targets of differentially regulated miRNAs using miRecords and Targetscan software. (XLSX)  Click here for additional data file
Genes (21): COL5A1, CPSF4, CREBL2, DOP1A, FBXL20, HMGA2, HTR4, LTN1, MTMR3, NUMBL, ORMDL3, OSR1, PEX5, PSAP, SERBP1, SYT7, TJP2, ULK2, VIM, WDFY3, ZIC1

Column: pone.0079886.s007.xlsx-Upregulated_miRNAs-Unnamed_374
Caption: **Data S7**  List of predicted targets of differentially regulated miRNAs using miRecords and Targetscan software. (XLSX)  Click here for additional data file
Genes (20): ACBD5, CXCL8, EXOC7, IGF2R, KLF11, MAP4K4, NPTX1, PRRX1, PTPRD, S1PR2, SERP1, SGCD, STAT3, STYX, TBX5, TENM1, TRAK2, USP9X, VPS26A, ZBTB5

Column: pone.0079886.s007.xlsx-Upregulated_miRNAs-Unnamed_375
Caption: **Data S7**  List of predicted targets of differentially regulated miRNAs using miRecords and Targetscan software. (XLSX)  Click here for additional data file
Genes (21): AKAP6, ARHGAP35, BCL2, BICD2, CHST10, CYLD, DCUN1D3, FYN, HMGXB4, NLGN4X, ONECUT2, PTPRT, RARB, RNF44, RTF1, SLC9A6, SRSF5, TEAD3, URI1, WAPL, ZBTB47

Column: pone.0079886.s007.xlsx-Upregulated_miRNAs-Unnamed_376
Caption: **Data S7**  List of predicted targets of differentially regulated miRNAs using miRecords and Targetscan software. (XLSX)  Click here for additional data file
Genes (21): ATP2B2, CACNB1, CAST, CDC42BPA, FAM117B, HOXC11, ID4, IGDCC3, KLHL15, LPP, MECP2, NFAT5, PDXDC1, PKD1, PPP1R12A, RAB11FIP2, RBL1, SIPA1L1, TGFBR1, UBE2H, WFDC5

Column: pone.0079886.s007.xlsx-Upregulated_miRNAs-Unnamed_377
Caption: **Data S7**  List of predicted targets of differentially regulated miRNAs using miRecords and Targetscan software. (XLSX)  Click here for additional data file
Genes (21): ACBD5, ARMC8, ATP2B2, CAMK2G, CTNS, EZR, GATM, KCNH5, KCNJ2, LDLR, LTA, NFAT5, NME4, PIP4K2B, RBBP7, SGK1, SIRPA, TIMM17B, TNRC6B, URI1, YPEL5

Column: pone.0079886.s007.xlsx-Upregulated_miRNAs-Unnamed_378
Caption: **Data S7**  List of predicted targets of differentially regulated miRNAs using miRecords and Targetscan software. (XLSX)  Click here for additional data file
Genes (19): ARHGAP5, CD69, DDX42, DOCK3, DOK4, DZIP1, FCHO2, IP6K1, KCNJ10, NCOA6, NUP35, PDIA6, RARB, SKAP2, TMED5, TMEM94, UNC13A, YWHAQ, ZFAND4

Column: pone.0079886.s007.xlsx-Upregulated_miRNAs-Unnamed_379
Caption: **Data S7**  List of predicted targets of differentially regulated miRNAs using miRecords and Targetscan software. (XLSX)  Click here for additional data file
Genes (19): ACTN1, ANKS6, ATP2B2, BCL11B, BHLHE22, CASP7, CBFA2T3, CNOT2, CPD, DDN, JAZF1, M6PR, MECP2, PNKD, REEP3, SLC39A14, STIMATE, STK4, ZDHHC3

Column: pone.0079886.s007.xlsx-Upregulated_miRNAs-Unnamed_380
Caption: **Data S7**  List of predicted targets of differentially regulated miRNAs using miRecords and Targetscan software. (XLSX)  Click here for additional data file
Genes (19): ADCY7, CEMIP2, CFL2, COL19A1, EDA, EGR3, EPHA3, FGF11, MAP3K3, MAPK9, PLPPR2, RHOC, SENP1, SLC6A5, SMAD5, TMEM37, TNFAIP3, ZFAND6, ZNF346

Column: pone.0079886.s007.xlsx-Upregulated_miRNAs-Unnamed_381
Caption: **Data S7**  List of predicted targets of differentially regulated miRNAs using miRecords and Targetscan software. (XLSX)  Click here for additional data file
Genes (20): ADCY9, APP, CALD1, CCN2, CFDP1, EIF4B, GNG5, GREM1, KDM6A, NFAT5, NPAS2, ONECUT2, PACSIN1, SCHIP1, SGK3, SLC7A11, STAT3, TMEM65, TNRC6B, ZFP36L1

Column: pone.0079886.s007.xlsx-Upregulated_miRNAs-Unnamed_382
Caption: **Data S7**  List of predicted targets of differentially regulated miRNAs using miRecords and Targetscan software. (XLSX)  Click here for additional data file
Genes (20): ARCN1, ARHGAP5, ARPP19, BRD1, CCNH, DMD, EPS15, IGDCC3, MARCKS, NFAT5, NPAT, PAFAH1B1, PRDM1, RELT, SEC23A, SLMAP, TBC1D20, TRHDE, WNT1, ZHX2

Column: pone.0079886.s007.xlsx-Upregulated_miRNAs-Unnamed_383
Caption: **Data S7**  List of predicted targets of differentially regulated miRNAs using miRecords and Targetscan software. (XLSX)  Click here for additional data file
Genes (20): CCND2, CCNT2, CTNS, CYB561D1, DMD, ENTPD5, F3, FURIN, GSE1, HEXIM1, LAMA3, PFKFB2, RNF145, SH2B3, SNAP23, SPIN3, TMUB2, TRIB1, YTHDC1, ZNF148

Column: pone.0079886.s007.xlsx-Upregulated_miRNAs-Unnamed_384
Caption: **Data S7**  List of predicted targets of differentially regulated miRNAs using miRecords and Targetscan software. (XLSX)  Click here for additional data file
Genes (19): CCN2, CELF2, DDX3X, DMD, DMTN, DOCK3, EPOP, FRMD6, GRK6, INPP5A, MLX, PLAG1, RETREG3, SNX4, STAT5B, STRN, TRIB2, UBE3C, ZNF512B

Column: pone.0079886.s007.xlsx-Upregulated_miRNAs-Unnamed_385
Caption: **Data S7**  List of predicted targets of differentially regulated miRNAs using miRecords and Targetscan software. (XLSX)  Click here for additional data file
Genes (20): ATXN1, CTCF, DDX5, DMD, DOCK10, DOCK3, EDA, EEF1A1, EZH1, HLF, KPNA4, MECP2, PPP2CA, SHANK2, SORBS1, ST6GALNAC3, STC2, TRIM67, VGLL4, ZNRF2

Column: pone.0079886.s007.xlsx-Upregulated_miRNAs-Unnamed_386
Caption: **Data S7**  List of predicted targets of differentially regulated miRNAs using miRecords and Targetscan software. (XLSX)  Click here for additional data file
Genes (20): ACSL1, AJAP1, CPSF4, CTNS, DOCK4, EIF4B, FGF11, FOXF2, KLHL5, MAPK4, MAT2B, NME4, PAPPA, RABGAP1, RAPGEF4, RRAS2, STK33, TLN2, TRIM71, ZYX

Column: pone.0079886.s007.xlsx-Upregulated_miRNAs-Unnamed_387
Caption: **Data S7**  List of predicted targets of differentially regulated miRNAs using miRecords and Targetscan software. (XLSX)  Click here for additional data file
Genes (19): ADM, ARCN1, BCL7A, CCL7, DNAJB9, EREG, FGF7, GATAD2B, IGDCC3, KDM4A, METAP1, PAIP1, PSD, STK35, STX3, THRA, TOGARAM1, TRIP10, TRPM6

Column: pone.0079886.s007.xlsx-Upregulated_miRNAs-Unnamed_388
Caption: **Data S7**  List of predicted targets of differentially regulated miRNAs using miRecords and Targetscan software. (XLSX)  Click here for additional data file
Genes (20): ACVR1B, ADAM9, AFF1, ARL2, CBFA2T3, ELAPOR1, ELAVL1, GBF1, GOLGA1, NAA50, NRGN, POLQ, RGL1, SEMA3F, SIN3B, ST18, SYNC, TRIQK, TSC1, TWF1

Column: pone.0079886.s007.xlsx-Upregulated_miRNAs-Unnamed_389
Caption: **Data S7**  List of predicted targets of differentially regulated miRNAs using miRecords and Targetscan software. (XLSX)  Click here for additional data file
Genes (20): AFF2, BCL2L2, CALD1, CCND2, CHEK1, DNAJC13, EPHA3, FAM168A, LAMA3, LHFPL2, NOVA2, PTPN4, STK32B, SYT7, SYT9, TAOK1, TOX, TTL, UNC13A, ZDHHC1

Column: pone.0079886.s007.xlsx-Upregulated_miRNAs-Unnamed_390
Caption: **Data S7**  List of predicted targets of differentially regulated miRNAs using miRecords and Targetscan software. (XLSX)  Click here for additional data file
Genes (19): ADAM9, AKAP6, AKAP7, AKT3, ARC, BET1, CDX2, DENND2D, E2F3, EEIG1, EGR3, GNG5, MAP7, PDE5A, PUM2, TARDBP, TNFSF11, TRIM39, TTLL4

Column: pone.0079886.s007.xlsx-Upregulated_miRNAs-Unnamed_391
Caption: **Data S7**  List of predicted targets of differentially regulated miRNAs using miRecords and Targetscan software. (XLSX)  Click here for additional data file
Genes (20): ACSL1, ACTN1, ACVR1B, ANXA4, CAMTA1, CERS6, DESI1, EPHA4, KAT2B, KLF11, MAP3K14, MAP4K4, MAT2A, MBNL1, PPP1R13B, SLC25A37, TBL1Y, TOM1L2, TUSC2, YTHDC1

Column: pone.0079886.s007.xlsx-Upregulated_miRNAs-Unnamed_392
Caption: **Data S7**  List of predicted targets of differentially regulated miRNAs using miRecords and Targetscan software. (XLSX)  Click here for additional data file
Genes (19): ADCY7, AFF1, CDYL, CYLD, DNAJB9, FGF7, GALNT2, HMGA2, IPO9, NME4, PDS5B, RABEP1, SIX2, SLC38A1, TEAD1, UBTF, UBXN4, WIPI2, ZBTB18

Column: pone.0079886.s007.xlsx-Upregulated_miRNAs-Unnamed_393
Caption: **Data S7**  List of predicted targets of differentially regulated miRNAs using miRecords and Targetscan software. (XLSX)  Click here for additional data file
Genes (18): ADCY9, ARFIP1, ATMIN, CDON, ETF1, FOXO4, HAPSTR1, IFIT5, KDSR, MORF4L1, ORMDL3, RIMS4, SIN3B, STX3, TEF, UHRF2, USP14, USP6

Column: pone.0079886.s007.xlsx-Upregulated_miRNAs-Unnamed_394
Caption: **Data S7**  List of predicted targets of differentially regulated miRNAs using miRecords and Targetscan software. (XLSX)  Click here for additional data file
Genes (19): ADCY6, ARNT, BAIAP2, CAMTA1, CDX2, CDYL, DIXDC1, DLGAP2, FARP1, INPP5A, LRRC59, MTF1, MYLIP, NR2E3, PRDM1, QKI, SEMA3F, TLE4, ULK2

Column: pone.0079886.s007.xlsx-Upregulated_miRNAs-Unnamed_395
Caption: **Data S7**  List of predicted targets of differentially regulated miRNAs using miRecords and Targetscan software. (XLSX)  Click here for additional data file
Genes (19): ABLIM3, ATXN10, CCNT2, CPD, DENND10, DNAJC16, EMC4, FAF2, KIF3B, MAP4K4, MYH1, NME6, SLC25A27, SOX6, SUCO, SYT7, TMEM131L, USP32, USP9X

Column: pone.0079886.s007.xlsx-Upregulated_miRNAs-Unnamed_396
Caption: **Data S7**  List of predicted targets of differentially regulated miRNAs using miRecords and Targetscan software. (XLSX)  Click here for additional data file
Genes (19): AKAP6, ATXN7, CREBL2, CSNK1G1, FBXL3, GAB1, INO80, KDM2A, MEF2D, NEFL, NSG1, ONECUT2, RTF1, SEC14L2, TOM1, UBE2V1, USP38, ZFYVE9, ZHX3

Column: pone.0079886.s007.xlsx-Upregulated_miRNAs-Unnamed_397
Caption: **Data S7**  List of predicted targets of differentially regulated miRNAs using miRecords and Targetscan software. (XLSX)  Click here for additional data file
Genes (19): ACVR1B, B3GNT5, CNNM2, DDIT3, DDX3X, INTS6, MAP7, MDFI, MON2, NAB1, NCKAP5, PKIA, PTPRD, PTPRU, TOX, USP14, USP6, VPS26A, ZNF423

Column: pone.0079886.s007.xlsx-Upregulated_miRNAs-Unnamed_398
Caption: **Data S7**  List of predicted targets of differentially regulated miRNAs using miRecords and Targetscan software. (XLSX)  Click here for additional data file
Genes (18): BRD1, CALD1, CLOCK, DIP2C, DIXDC1, GNAI3, HPS5, NLK, PKD1, S1PR1, SLC9A6, SNPH, SPATA2, TLE4, TRIM33, USP46, UTRN, ZNF354A

Column: pone.0079886.s007.xlsx-Upregulated_miRNAs-Unnamed_399
Caption: **Data S7**  List of predicted targets of differentially regulated miRNAs using miRecords and Targetscan software. (XLSX)  Click here for additional data file
Genes (18): ABHD2, APBB3, C2CD2, CNR1, EGR3, GLS, INHBB, KIF5A, MLEC, MPP1, SENP3, SLF2, SOX13, TENM2, TSN, TUSC2, USP9X, VASH2

Column: pone.0079886.s007.xlsx-Upregulated_miRNAs-Unnamed_400
Caption: **Data S7**  List of predicted targets of differentially regulated miRNAs using miRecords and Targetscan software. (XLSX)  Click here for additional data file
Genes (18): ACVR2B, DAGLA, EPHA4, FSTL4, LEMD3, MECP2, NSG1, PALLD, PCGF3, PTPRT, RAB11FIP2, SCML4, SLC16A9, SUCO, TULP4, VCPIP1, ZEB2, ZNF236

Column: pone.0079886.s007.xlsx-Upregulated_miRNAs-Unnamed_401
Caption: **Data S7**  List of predicted targets of differentially regulated miRNAs using miRecords and Targetscan software. (XLSX)  Click here for additional data file
Genes (18): APPBP2, C21orf91, GALNT2, IHH, JADE2, MAB21L2, PCDH17, PPARA, RANBP2, SRGAP3, TMX1, TNFRSF12A, USP33, VEZF1, WAPL, ZBTB41, ZFPM2, ZNF518A

Column: pone.0079886.s007.xlsx-Upregulated_miRNAs-Unnamed_402
Caption: **Data S7**  List of predicted targets of differentially regulated miRNAs using miRecords and Targetscan software. (XLSX)  Click here for additional data file
Genes (18): ARID3B, CLOCK, CRK, DPF2, HPS5, INTS6, LYPD6, MB21D2, MON2, NUAK1, PDE3A, PTPRD, SPECC1L, SV2A, TSC22D3, UBE2H, USP6, WDFY3

Column: pone.0079886.s007.xlsx-Upregulated_miRNAs-Unnamed_403
Caption: **Data S7**  List of predicted targets of differentially regulated miRNAs using miRecords and Targetscan software. (XLSX)  Click here for additional data file
Genes (18): CEP350, ELK3, KLHL2, LAMA3, NCOA3, PCGF3, PCNX1, PPARGC1A, RNF44, SLC6A4, SOCS6, TASOR, TLL1, UTY, WDR37, WNT1, WSB1, ZHX3

Column: pone.0079886.s007.xlsx-Upregulated_miRNAs-Unnamed_404
Caption: **Data S7**  List of predicted targets of differentially regulated miRNAs using miRecords and Targetscan software. (XLSX)  Click here for additional data file
Genes (18): BNIP2, FRMPD1, GBF1, IGF2BP1, LOXL1, MACIR, NAV3, PDGFRA, PTEN, RAP1B, RASGRP1, SH2B3, TENM2, TLN2, TOX3, USP6, VANGL2, XKR8

Column: pone.0079886.s007.xlsx-Upregulated_miRNAs-Unnamed_405
Caption: **Data S7**  List of predicted targets of differentially regulated miRNAs using miRecords and Targetscan software. (XLSX)  Click here for additional data file
Genes (18): ADARB1, ANK2, ARHGEF7, ATG14, EPN2, FOXA1, GIPC1, IGF2BP2, INPP5A, KIF1B, PBX2, RSRC2, S1PR3, SLC1A2, TUSC2, VAPA, WHAMM, YOD1

Column: pone.0079886.s007.xlsx-Upregulated_miRNAs-Unnamed_406
Caption: **Data S7**  List of predicted targets of differentially regulated miRNAs using miRecords and Targetscan software. (XLSX)  Click here for additional data file
Genes (18): ADARB1, ARPP19, BCL2L2, CACNA1C, CBFB, DAGLA, GOLGA1, JAZF1, LIMCH1, NLGN1, RSRC2, RYBP, SCD, SQSTM1, SRGAP3, WDFY3, ZBTB10, ZNF236

Column: pone.0079886.s007.xlsx-Upregulated_miRNAs-Unnamed_407
Caption: **Data S7**  List of predicted targets of differentially regulated miRNAs using miRecords and Targetscan software. (XLSX)  Click here for additional data file
Genes (17): ADAM9, BCL2L2, CASK, CBFA2T3, DCAF10, FJX1, MYB, PGRMC1, PHF20L1, RAB21, RANBP2, SEMA4B, SRSF11, STUM, TOGARAM1, WDR47, ZBTB5

Column: pone.0079886.s007.xlsx-Upregulated_miRNAs-Unnamed_408
Caption: **Data S7**  List of predicted targets of differentially regulated miRNAs using miRecords and Targetscan software. (XLSX)  Click here for additional data file
Genes (17): ARHGEF12, CBLN1, CYLD, CYP46A1, DPF2, EPHA3, FBXO21, GBF1, GSE1, SACS, SLC39A9, SS18L1, TMED5, VAMP1, WDR33, ZC3H3, ZDHHC1

Column: pone.0079886.s007.xlsx-Upregulated_miRNAs-Unnamed_409
Caption: **Data S7**  List of predicted targets of differentially regulated miRNAs using miRecords and Targetscan software. (XLSX)  Click here for additional data file
Genes (17): AFTPH, CCDC6, DPF2, GNG5, KCNAB1, LHX6, LUZP1, MED13L, PCGF3, PTHLH, SIN3B, SOCS6, SPEN, SSX2IP, TMCC1, WDR37, ZCCHC3

Column: pone.0079886.s007.xlsx-Upregulated_miRNAs-Unnamed_410
Caption: **Data S7**  List of predicted targets of differentially regulated miRNAs using miRecords and Targetscan software. (XLSX)  Click here for additional data file
Genes (17): ADNP, CAP1, CCDC73, DCAF7, DLGAP2, DMXL2, FBXO21, INTS6, KIAA0513, PTHLH, RANBP2, RTL3, SAMD12, SRPK1, TRIP11, WDTC1, WNT1

Column: pone.0079886.s007.xlsx-Upregulated_miRNAs-Unnamed_411
Caption: **Data S7**  List of predicted targets of differentially regulated miRNAs using miRecords and Targetscan software. (XLSX)  Click here for additional data file
Genes (16): AKT3, APPBP2, DAGLA, DAZAP2, DNAI4, DUSP2, KPLCE, MYT1L, NRN1, RAB21, RAPGEFL1, SH2B3, STAT3, TMCC1, TRIP10, ZFYVE26

Column: pone.0079886.s007.xlsx-Upregulated_miRNAs-Unnamed_412
Caption: **Data S7**  List of predicted targets of differentially regulated miRNAs using miRecords and Targetscan software. (XLSX)  Click here for additional data file
Genes (16): ADISSP, ARID3B, ARID4B, CDKN1A, CIDEB, DPP3, ECE2, EFCAB14, LIMCH1, MDFI, MYT1L, SLC25A27, TOM1L1, YIPF4, ZHX3, ZNF275

Column: pone.0079886.s007.xlsx-Upregulated_miRNAs-Unnamed_413
Caption: **Data S7**  List of predicted targets of differentially regulated miRNAs using miRecords and Targetscan software. (XLSX)  Click here for additional data file
Genes (17): ARHGEF3, CNNM4, COMMD10, DDX5, EPN2, FAM13C, GIPC1, ITGA3, KANK1, KIAA0513, NCOA3, PHF20, RB1CC1, WAPL, YPEL2, ZNF280B, ZNF354A

Column: pone.0079886.s007.xlsx-Upregulated_miRNAs-Unnamed_414
Caption: **Data S7**  List of predicted targets of differentially regulated miRNAs using miRecords and Targetscan software. (XLSX)  Click here for additional data file
Genes (17): COBLL1, COL3A1, DUSP8, F13A1, IGF2BP1, KLHL20, LTN1, MAPK9, NFIB, NT5DC3, PLEKHM1, RASGRP1, RASSF2, RTF1, SOX13, TNFRSF12A, YWHAQ

Column: pone.0079886.s007.xlsx-Upregulated_miRNAs-Unnamed_415
Caption: **Data S7**  List of predicted targets of differentially regulated miRNAs using miRecords and Targetscan software. (XLSX)  Click here for additional data file
Genes (17): CPNE8, DPP3, EGR3, GMNC, IGF2BP2, KANK1, LPGAT1, MAPK9, NDST1, NME6, PTGR3, SERTAD2, SIX4, TBL1X, TNRC6A, ZBTB39, ZNF318

Column: pone.0079886.s007.xlsx-Upregulated_miRNAs-Unnamed_416
Caption: **Data S7**  List of predicted targets of differentially regulated miRNAs using miRecords and Targetscan software. (XLSX)  Click here for additional data file
Genes (17): ACSBG1, APBB3, BAZ2A, BCL2L1, CAP1, CREB5, CTDSPL, CTNND1, DAZAP2, ELAVL2, JOSD1, MAPK9, TIMM17B, TOR1B, WDR1, ZBTB4, ZNF354A

Column: pone.0079886.s007.xlsx-Upregulated_miRNAs-Unnamed_417
Caption: **Data S7**  List of predicted targets of differentially regulated miRNAs using miRecords and Targetscan software. (XLSX)  Click here for additional data file
Genes (16): ACSL4, CRIM1, EFCAB14, FNDC3A, HAPSTR1, LRRC15, MEF2D, SMAD7, SOX6, SPATA2, STAT3, TAPT1, VGLL4, WWC1, ZEB1, ZNF362

Column: pone.0079886.s007.xlsx-Upregulated_miRNAs-Unnamed_418
Caption: **Data S7**  List of predicted targets of differentially regulated miRNAs using miRecords and Targetscan software. (XLSX)  Click here for additional data file
Genes (16): CHTF8, DOCK10, GABPB2, HDAC6, HOXC11, INO80, MAP1B, MDFI, NAB1, PLEKHM1, RNF128, SLITRK3, TRIM2, USP6NL, ZEB2, ZNF512B

Column: pone.0079886.s007.xlsx-Upregulated_miRNAs-Unnamed_419
Caption: **Data S7**  List of predicted targets of differentially regulated miRNAs using miRecords and Targetscan software. (XLSX)  Click here for additional data file
Genes (15): DLG2, FOS, IL1RAPL1, ITGB8, MLEC, PCDH7, PHYHIPL, SH3PXD2A, SPATA2, TBC1D20, TENT5A, WDR47, ZFX, ZNF354A, ZNF583

Column: pone.0079886.s007.xlsx-Upregulated_miRNAs-Unnamed_420
Caption: **Data S7**  List of predicted targets of differentially regulated miRNAs using miRecords and Targetscan software. (XLSX)  Click here for additional data file
Genes (16): APBB3, BNC2, DLL4, ETS1, NCS1, NLGN1, PKD1, RNF145, SNX17, SOX13, SRPK1, STAT3, TM9SF4, UBE2W, ZIC3, ZNF644

Column: pone.0079886.s007.xlsx-Upregulated_miRNAs-Unnamed_421
Caption: **Data S7**  List of predicted targets of differentially regulated miRNAs using miRecords and Targetscan software. (XLSX)  Click here for additional data file
Genes (14): CAB39, CACHD1, CAPN6, DNAJC8, DPP3, NCS1, PTBP3, RHOBTB1, SLC30A3, TAL1, YPEL4, ZNF12, ZNF518A, ZNF710

Column: pone.0079886.s007.xlsx-Upregulated_miRNAs-Unnamed_422
Caption: **Data S7**  List of predicted targets of differentially regulated miRNAs using miRecords and Targetscan software. (XLSX)  Click here for additional data file
Genes (15): CADM1, CAMKK2, DYNC1LI2, GIPC1, KIF3B, KLF11, NLK, NSG1, RNF44, RUNX1, WEE1, WNK3, ZKSCAN8, ZNF385A, ZNF740

Column: pone.0079886.s007.xlsx-Upregulated_miRNAs-Unnamed_423
Caption: **Data S7**  List of predicted targets of differentially regulated miRNAs using miRecords and Targetscan software. (XLSX)  Click here for additional data file
Genes (13): CDYL, EAF1, HAPSTR1, LRP6, NAV3, OTX1, PDCD4, RAB30, RASGRP1, SFMBT1, SORCS3, SUZ12, ZBTB18

Column: pone.0079886.s007.xlsx-Upregulated_miRNAs-Unnamed_424
Caption: **Data S7**  List of predicted targets of differentially regulated miRNAs using miRecords and Targetscan software. (XLSX)  Click here for additional data file
Genes (14): ADCY6, AKAP7, ARMC8, ATP8B2, BICRAL, EIF1AX, FCHO2, MTSS1, NME6, NR2C2, NR2E3, OTX1, YPEL2, ZNF24

Column: pone.0079886.s007.xlsx-Upregulated_miRNAs-Unnamed_425
Caption: **Data S7**  List of predicted targets of differentially regulated miRNAs using miRecords and Targetscan software. (XLSX)  Click here for additional data file
Genes (14): AGO1, ARMCX2, CNOT6, DNAJC16, GOSR1, HMGA2, MAK, MTSS1, NFAT5, ONECUT2, RASGEF1A, TIMM17B, TIMP2, ZNF385A

Column: pone.0079886.s007.xlsx-Upregulated_miRNAs-Unnamed_426
Caption: **Data S7**  List of predicted targets of differentially regulated miRNAs using miRecords and Targetscan software. (XLSX)  Click here for additional data file
Genes (14): ARHGEF12, ARMCX2, FAM120A, L3MBTL3, LRIG1, MEF2D, RAD51D, SATB2, SLC40A1, TBPL1, ZFHX4, ZIC1, ZNF280B, ZNF800

Column: pone.0079886.s007.xlsx-Upregulated_miRNAs-Unnamed_427
Caption: **Data S7**  List of predicted targets of differentially regulated miRNAs using miRecords and Targetscan software. (XLSX)  Click here for additional data file
Genes (13): CEP350, EPC2, HPCAL4, KRAS, LHX6, MFAP3L, MFHAS1, NAB1, PHF20, RAB11FIP1, TAFA2, TAL1, TRIM2

Column: pone.0079886.s007.xlsx-Upregulated_miRNAs-Unnamed_428
Caption: **Data S7**  List of predicted targets of differentially regulated miRNAs using miRecords and Targetscan software. (XLSX)  Click here for additional data file
Genes (13): ARPP19, COPS7A, CREB5, DYRK1A, EHD3, HELZ, LUZP1, MMP14, PEX5L, RAP1B, TBC1D4, TENT5D, WEE1

Column: pone.0079886.s007.xlsx-Upregulated_miRNAs-Unnamed_429
Caption: **Data S7**  List of predicted targets of differentially regulated miRNAs using miRecords and Targetscan software. (XLSX)  Click here for additional data file
Genes (11): COBLL1, CSRNP3, KBTBD4, NAA30, PPP1R9B, SH3PXD2A, ST8SIA3, TMEM255A, TNFRSF12A, TNFRSF21, ZNF618

Column: pone.0079886.s007.xlsx-Upregulated_miRNAs-Unnamed_430
Caption: **Data S7**  List of predicted targets of differentially regulated miRNAs using miRecords and Targetscan software. (XLSX)  Click here for additional data file
Genes (12): DORIP1, ELMO1, FMNL2, GPR137B, JPT1, MICOS10, PBX3, PPM1E, RASL12, SIX4, TRIM33, ZHX2
